Paper: PMC11530671 (part 1 of 3)
Gene lists read by software from the paper's tables and supplementary files (Rummagene). Names were converted to human gene symbols, whatever the organism studied; row order is not kept.

Column: 41467_2024_53666_MOESM4_ESM.xlsx-Figure_2g-Unnamed_3
Genes (9): BTG1, COTL1, CXCR4, EEF1A1, HLA-C, JCHAIN, RPS14, RPS18, TCL1A

Column: 41467_2024_53666_MOESM4_ESM.xlsx-Figure_2g-Unnamed_4
Genes (9): BTG1, COTL1, CXCR4, HLA-B, JCHAIN, RPS14, RPS4X, TCL1A, TMSB4X

Column: 41467_2024_53666_MOESM4_ESM.xlsx-Figure_2g-Unnamed_5
Genes (12): CD74, COTL1, CXCR4, EEF1A1, GAPDH, HLA-B, HLA-C, JCHAIN, MT-ATP6, RPS14, RPS18, SLC25A6

Column: 41467_2024_53666_MOESM4_ESM.xlsx-Figure_2g-Unnamed_6
Genes (13): BTG1, CD74, COTL1, EEF1A1, EEF2, HLA-B, HLA-C, HLA-DRB5, ITGB1, JCHAIN, RPL23A, RPS14, RPS18

Column: 41467_2024_53666_MOESM4_ESM.xlsx-Figure_2g-Unnamed_7
Genes (15): CD74, CD79B, EEF1A1, FCER2, GAPDH, HLA-B, HLA-C, HMGB1, JCHAIN, PLPP5, RPL18A, RPS14, RPS18, SLC25A6, TMSB10

Column: 41467_2024_53666_MOESM4_ESM.xlsx-Figure_2g-Unnamed_8
Genes (14): COTL1, EEF1A1, FCER2, GAPDH, HLA-B, HLA-C, HLA-DRB1, JCHAIN, MEF2C, PLPP5, RPL18A, RPS18, S100A6, TMSB10

Column: 41467_2024_53666_MOESM4_ESM.xlsx-Figure_2g-Unnamed_9
Genes (20): CD37, CD79B, EEF1A1, FCER2, GAPDH, GPR183, HLA-B, HLA-C, HLA-DRB1, HSPA8, ITGB1, JCHAIN, LAPTM5, MEF2C, PLPP5, RPL23A, RPS14, RPS18, S100A4, TMSB10

Column: 41467_2024_53666_MOESM4_ESM.xlsx-Figure_2g-Unnamed_10
Genes (14): ANAPC16, CD79B, COTL1, EEF1A1, FCER2, GAPDH, HLA-B, HLA-C, MEF2C, MT-ND2, PLPP5, RPS18, S100A6, TMSB10

Column: 41467_2024_53666_MOESM4_ESM.xlsx-Figure_2g-Unnamed_11
Genes (18): CD79B, EMP3, FCER2, GAPDH, GPR183, HLA-B, HLA-C, HLA-DRB1, IL4R, JCHAIN, LAPTM5, MEF2C, PLPP5, RPL18A, RPS18, S100A4, S100A6, TMSB10

Column: 41467_2024_53666_MOESM4_ESM.xlsx-Figure_2g-Unnamed_12
Genes (18): CD37, CD79B, EEF1A1, GAPDH, GPR183, HLA-B, HLA-C, HLA-DRA, HLA-DRB5, IL4R, ITGB1, KLF2, LAPTM5, MEF2C, PLPP5, RPS18, RPS29, S100A6

Column: 41467_2024_53666_MOESM4_ESM.xlsx-Figure_2g-Unnamed_13
Genes (14): CD37, CD79B, GAPDH, GPR183, HLA-DRA, HLA-DRB1, HLA-DRB5, IL4R, JCHAIN, LAPTM5, RPS19, S100A4, S100A6, SLC25A6

Column: 41467_2024_53666_MOESM4_ESM.xlsx-Figure_2g-Unnamed_14
Genes (20): CD37, CD79B, GAPDH, GPR183, HLA-B, HLA-DRA, HLA-DRB1, HLA-DRB5, IL4R, ITGB1, LAPTM5, MEF2C, RPL18A, RPS15A, RPS20, RPS29, S100A4, S100A6, SLC25A6, TNFRSF13B

Column: 41467_2024_53666_MOESM4_ESM.xlsx-Figure_2g-Unnamed_15
Genes (21): CD27, CD37, CD79B, EVI2B, GAPDH, GPR183, HLA-B, HLA-DRA, HLA-DRB1, HSPA8, IL4R, ITGB1, LAPTM5, MEF2C, RPL21, RPS18, RPS19, S100A4, S100A6, TMSB10, TNFRSF13B

Column: 41467_2024_53666_MOESM4_ESM.xlsx-Figure_2g-Unnamed_16
Genes (19): CD37, EEF1A1, EEF2, GAPDH, GPR183, HLA-C, HLA-DRA, HLA-DRB1, HSPA8, IL4R, ITGB1, LAPTM5, MEF2C, RPL27A, RPS19, S100A4, S100A6, SLC25A6, TMSB10

Column: 41467_2024_53666_MOESM4_ESM.xlsx-Figure_2g-Unnamed_17
Genes (20): CD37, CRIP1, GAPDH, GPR183, HLA-DQB1, HLA-DRA, HLA-DRB1, HLA-DRB5, ITGB1, LAPTM5, MEF2C, RPL27A, RPS15A, RPS18, RPS19, RPS29, S100A4, S100A6, SLC25A6, TNFRSF13B

Column: 41467_2024_53666_MOESM4_ESM.xlsx-Figure_2g-Unnamed_18
Genes (23): BIRC3, CD27, CD37, EEF2, GAPDH, GPR183, HLA-DQB1, HLA-DRA, HLA-DRB1, HLA-DRB5, HSPA8, ITGB1, LAPTM5, LGALS1, MEF2C, RPL21, RPS15A, RPS19, RPS29, RPS9, S100A4, SLC25A6, TMSB10

Column: 41467_2024_53666_MOESM4_ESM.xlsx-Figure_2g-Unnamed_19
Genes (20): BIRC3, CD27, CD37, CRIP1, GAPDH, GPR183, HLA-DQB1, HLA-DRA, HLA-DRB1, HLA-DRB5, ITGB1, RPL14, RPS15A, RPS17, RPS19, RPS29, RPS4X, S100A4, TMSB4X, TNFRSF13B

Column: 41467_2024_53666_MOESM4_ESM.xlsx-Figure_2g-Unnamed_20
Genes (20): BIRC3, CD37, CRIP1, GAPDH, GPR183, HLA-DQB1, HLA-DRA, HLA-DRB5, HVCN1, ITGB1, RPL14, RPL27A, RPS19, RPS29, S100A4, SEC62, SLC25A6, TMSB4X, TNFRSF13B, TSC22D3

Column: 41467_2024_53666_MOESM4_ESM.xlsx-Figure_2g-Unnamed_21
Genes (24): BIRC3, CD27, CD37, CRIP1, FTH1, GAPDH, GPR183, HLA-DQB1, HLA-DRA, HLA-DRB5, HLA-E, HSPA8, ITGB1, NCF1, RPL13, RPL14, RPL21, RPL27A, RPS19, RPS29, RPS5, S100A4, SLC25A6, TNFRSF13B

Column: 41467_2024_53666_MOESM4_ESM.xlsx-Figure_2g-Unnamed_22
Genes (25): BIRC3, CD27, GAPDH, GPR183, HLA-DQB1, HLA-DRA, HVCN1, ITGB1, MT-ND2, NCF1, RPL13, RPL14, RPL21, RPL27A, RPS15A, RPS17, RPS19, RPS20, RPS29, S100A4, SEC62, SERF2, SLC25A6, TNFRSF13B, TSPAN13

Column: 41467_2024_53666_MOESM4_ESM.xlsx-Figure_2g-Unnamed_23
Genes (23): ANAPC16, BIRC3, BLK, CD27, CRIP1, GPR183, HLA-DQB1, HSPA8, HVCN1, LGALS1, NCF1, RPL13, RPL14, RPL21, RPLP1, RPS19, RPS29, RPS8, S100A4, SEC62, SLC25A6, TNFRSF13B, VIM

Column: 41467_2024_53666_MOESM4_ESM.xlsx-Figure_2g-Unnamed_24
Genes (23): BIRC3, CD27, CD72, CRIP1, FTH1, HLA-DQB1, HSPA8, HVCN1, ITGB1, MT-ND2, NCF1, RPL13, RPL14, RPL21, RPS15A, RPS29, RPS8, S100A4, SEC62, SERF2, SLC25A6, TNFRSF13B, YWHAZ

Column: 41467_2024_53666_MOESM4_ESM.xlsx-Figure_2g-Unnamed_25
Genes (27): BIRC3, CD27, CD72, CRIP1, HLA-A, HLA-DQB1, HLA-DRA, HSPA8, HVCN1, LGALS1, MT-ND2, NCF1, RPL13, RPL14, RPL21, RPL27A, RPL8, RPS15A, RPS17, RPS19, RPS29, SEC62, SLC25A6, SMARCB1, TNFRSF13B, TSPAN13, VPREB3

Column: 41467_2024_53666_MOESM4_ESM.xlsx-Figure_2g-Unnamed_26
Genes (29): ANXA2, BIRC3, CD72, CRIP1, EEF2, FAU, GPR183, HLA-A, HLA-DQB1, HLA-DRA, HSPA8, HVCN1, LGALS1, NCF1, RIPOR2, RPL13, RPL14, RPL21, RPL27A, RPS15A, RPS17, RPS19, RPS27, SEC62, SLC25A6, TNFRSF13B, TSPAN13, VIM, VPREB3

Column: 41467_2024_53666_MOESM4_ESM.xlsx-Figure_2g-Unnamed_27
Genes (27): ANXA2, CD72, CRIP1, HSPA8, HVCN1, LGALS1, NCF1, PLP2, RPL13, RPL14, RPL21, RPL27A, RPL8, RPS15A, RPS17, RPS20, RPS29, S100A10, SARAF, SEC62, SERF2, SLC25A6, TNFRSF13B, TPT1, TSPAN13, VIM, VPREB3

Column: 41467_2024_53666_MOESM4_ESM.xlsx-Figure_2g-Unnamed_28
Genes (27): ANXA2, BIRC3, C1orf162, CD27, CD72, CRIP1, EEF1D, EEF2, FAU, FTH1, GPR183, HSPA8, LGALS1, NCF1, RPL13, RPL14, RPL21, RPL27A, RPS15A, RPS17, RPS19, RPS29, SEC62, TNFRSF13B, TSPAN13, VPREB3, YBX3

Column: 41467_2024_53666_MOESM4_ESM.xlsx-Figure_2g-Unnamed_29
Genes (29): ACTG1, ANXA2, ARF6, C1orf162, CD27, CD72, EEF2, HIGD2A, HLA-DQB1, HSPA8, HVCN1, LGALS1, RPL13, RPL14, RPL21, RPL27A, RPL35A, RPL8, RPLP1, RPS15A, RPS17, RPS28, RPS29, SARAF, SEC62, SLC25A6, TSPAN13, VIM, YBX3

Column: 41467_2024_53666_MOESM4_ESM.xlsx-Figure_2g-Unnamed_30
Genes (31): ACTG1, ANAPC16, ANXA2, CD27, CRIP1, EEF2, FAU, HIGD2A, HSPA8, HVCN1, LGALS1, MT-ND3, NCF1, PLP2, PNRC1, RPL13, RPL14, RPL21, RPL27A, RPLP1, RPS15A, RPS17, RPS28, RPS5, SEC62, SMARCB1, TNFRSF13B, TSC22D3, VPREB3, YBX3, YWHAZ

Column: 41467_2024_53666_MOESM4_ESM.xlsx-Figure_2g-Unnamed_31
Genes (31): ACTG1, ANXA2, C1orf162, CAPG, CCDC50, CD27, CD72, CRIP1, EEF2, FAU, HLA-A, HSPA8, LGALS1, NCF1, PLP2, RPL14, RPL21, RPL27A, RPLP1, RPS15A, RPS17, RPS27, RPS28, S100A10, SELL, SLC25A6, SMARCB1, TPT1, TSPAN13, VPREB3, YBX3

Column: 41467_2024_53666_MOESM4_ESM.xlsx-Figure_2g-Unnamed_32
Genes (33): ACTG1, ANAPC16, ANXA2, ARPC2, C1orf162, CD72, EEF1D, EEF2, FAU, FTH1, HLA-A, HSPA8, HVCN1, LGALS1, MT-ND2, NCF1, PLP2, RPL13, RPL23A, RPL27A, RPL8, RPLP1, RPS15A, RPS17, RPS28, S100A10, SARAF, SEC62, SMARCB1, TNFRSF13B, TSPAN13, VPREB3, YBX3

Column: 41467_2024_53666_MOESM4_ESM.xlsx-Figure_2g-Unnamed_33
Genes (31): ACTG1, ANXA2, APLP2, ARPC2, CD79A, EEF1D, EEF2, FAU, FTH1, HLA-A, LGALS1, LSP1, MT-ND2, PLP2, PTP4A2, RPL13, RPL15, RPL21, RPL27A, RPLP1, RPS15A, RPS17, RPS28, RPS3, SEC62, SLC25A6, SMARCB1, TMSB4X, VPREB3, YBX3, ZFAND6

Column: 41467_2024_53666_MOESM4_ESM.xlsx-Figure_2g-Unnamed_34
Genes (31): ACTG1, ANXA2, APLP2, C1orf162, CRIP1, EEF1D, EEF2, FAU, FTH1, HLA-A, HLA-DPA1, LGALS1, LSP1, MT-ND2, PFDN5, PLP2, RPL27A, RPL4, RPL8, RPLP1, RPS15A, RPS17, S100A10, SEC62, SMARCB1, SUB1, TPT1, TSPAN13, VIM, VPREB3, YBX3

Column: 41467_2024_53666_MOESM4_ESM.xlsx-Figure_2g-Unnamed_35
Genes (34): ACTG1, ANXA2, APLP2, CALHM6, CRIP1, EEF1D, EEF2, FTH1, HLA-A, HLA-DPA1, MT-ND2, MYL12A, PHACTR1, PLP2, PTP4A2, RPL13, RPL15, RPL21, RPL27A, RPL4, RPL8, RPLP1, RPS15A, RPS27, S100A10, SARAF, SERF2, SMARCB1, TNFRSF13B, TPT1, TSPAN13, VIM, VPREB3, YBX3

Column: 41467_2024_53666_MOESM4_ESM.xlsx-Figure_2g-Unnamed_36
Genes (30): ACTG1, ANXA2, APLP2, ARF6, CIRBP, CLIC1, EEF1D, FAU, FTH1, HLA-A, HVCN1, MT-ND2, NCF1, PLP2, RPL15, RPL23A, RPL27A, RPL8, RPLP1, RPS20, RPS28, RPS4X, RPS5, S100A10, SARAF, SERF2, SMARCB1, VIM, VPREB3, YBX3

Column: 41467_2024_53666_MOESM4_ESM.xlsx-Figure_2g-Unnamed_37
Genes (35): ACTG1, ANAPC16, ANXA2, APLP2, CCDC50, CD27, CD69, CIRBP, CRIP1, EEF1D, EEF2, EMP3, FAU, FTH1, HLA-A, HSPA8, HVCN1, LSP1, PLP2, RPL13, RPL15, RPL27A, RPL4, RPL8, RPLP2, RPS17, RPS28, RPS5, S100A10, SELL, SMARCB1, TSC22D3, TSPAN13, VIM, VPREB3

Column: 41467_2024_53666_MOESM4_ESM.xlsx-Figure_2g-Unnamed_38
Genes (35): ACTG1, ANXA2, APLP2, ARF6, BIRC3, CD69, CLIC1, EEF1D, FAU, HLA-A, MT-ND2, PFDN5, PLP2, PRKCB, RPL21, RPL8, RPLP1, RPS28, RPS4X, RPS5, RPS8, RPS9, S100A10, SARAF, SELL, SERF2, SLC25A6, SMARCB1, TPT1, TSC22D3, TSPAN13, UBC, VIM, YBX3, ZFAND6

Column: 41467_2024_53666_MOESM4_ESM.xlsx-Figure_2g-Unnamed_39
Genes (36): ANXA2, APLP2, ATP6V1G1, C1orf162, CD27, CD82, CRIP1, EEF2, EMP3, FTH1, HLA-A, HLA-DPA1, HVCN1, LSP1, MT-ND2, MT-ND3, NOP53, PLP2, RPL21, RPL8, RPLP1, RPS17, RPS27, RPS28, RPS3, RPS4X, RPS5, RPS8, RPS9, S100A10, SARAF, SELL, SMARCB1, TPT1, VIM, ZFAND6

Column: 41467_2024_53666_MOESM4_ESM.xlsx-Figure_2g-Unnamed_40
Genes (33): ACP5, ACTG1, ANAPC16, APLP2, ARPC2, C1orf162, CD82, EEF1D, EIF1, EMP3, FAU, FTH1, HLA-A, HVCN1, LSP1, MT-ND2, PLP2, RPL15, RPL35, RPL4, RPL41, RPL8, RPLP1, RPS28, RPS4X, S100A10, TMSB4X, TOMM7, TPT1, TSC22D3, UCP2, VIM, ZFAND6

Column: 41467_2024_53666_MOESM4_ESM.xlsx-Figure_2g-Unnamed_41
Genes (34): ACTG1, ANAPC16, APLP2, ARPC2, C1orf162, CD79A, EMP3, EVI2B, FTH1, HIGD2A, HLA-A, LGALS1, LSP1, MT-ND2, MT-ND3, NCF1, PFDN5, PHACTR1, PLP2, RPL15, RPL4, RPL8, RPLP1, RPS20, RPS28, RPS5, RPS9, S100A10, SARAF, SELL, SMARCB1, TPT1, TSC22D3, VIM

Column: 41467_2024_53666_MOESM4_ESM.xlsx-Figure_2g-Unnamed_42
Genes (32): ANAPC16, APLP2, ARPC2, C1orf162, CD82, CIRBP, EEF1D, EMP3, HLA-A, LGALS1, LSP1, MT-ND2, PNRC1, PTP4A2, RPL15, RPL21, RPL4, RPL8, RPLP1, RPS20, RPS28, RPS4X, RPS5, RPS8, S100A10, SARAF, SELL, TMSB4X, TOMM7, TPT1, TSC22D3, ZFAND6

Column: 41467_2024_53666_MOESM4_ESM.xlsx-Figure_2g-Unnamed_43
Genes (37): ARPC2, ATP6V1G1, C1orf162, CD79A, CD82, CIRBP, CLEC2D, CRIP1, EEF1D, EMP3, HLA-A, LSP1, MT-ND2, MT-ND3, PFDN5, PHACTR1, PLP2, RPL11, RPL13, RPL15, RPL23A, RPL8, RPS20, RPS27, RPS28, RPS4X, RPS8, S100A10, SARAF, SELL, SMARCB1, SUB1, TCEA1, TPT1, TSC22D3, VIM, ZFAND6

Column: 41467_2024_53666_MOESM4_ESM.xlsx-Figure_2g-Unnamed_44
Genes (35): ACP5, AHNAK, ANAPC16, ARPC2, CAPG, CD79A, CD82, CD83, CD99, CLIC1, EEF1D, EMP3, HIGD2A, LSP1, PFDN5, PHACTR1, PSMB9, RPL13, RPL15, RPL23A, RPL35, RPL8, RPS15A, RPS17, RPS4X, RPS5, RPS8, RPS9, SARAF, SERF2, TPT1, TSC22D3, TSPAN13, UBC, ZFAND6

Column: 41467_2024_53666_MOESM4_ESM.xlsx-Figure_2g-Unnamed_45
Genes (33): ACTG1, ANAPC16, APLP2, ARPC2, C1orf162, CD79A, CD82, CIRBP, EEF1D, EMP3, EVI2B, FTH1, HIGD2A, LY6E, MT-ND2, PFDN5, PHACTR1, PLP2, RPL15, RPL23A, RPL4, RPL8, RPS27, RPS28, RPS4X, RPS5, RPS8, SELL, SERF2, TOMM7, TPT1, VOPP1, ZFAND6

Column: 41467_2024_53666_MOESM4_ESM.xlsx-Figure_2g-Unnamed_46
Genes (39): ACP5, AHNAK, ANAPC16, APLP2, ARF6, ARPC2, ATP6V1G1, C1orf162, CALHM6, CD82, CIRBP, EIF1, EVI2B, HIGD2A, ISG20, KLF2, LSP1, LY6E, MT-ND2, PFDN5, PHACTR1, PLP2, PTMA, RPL15, RPL4, RPL8, RPS27, RPS4X, RPS5, RPS8, S100A10, SARAF, SELL, SERF2, SMARCB1, TCEA1, TPT1, TSC22D3, ZFAND6

Column: 41467_2024_53666_MOESM4_ESM.xlsx-Figure_2g-Unnamed_47
Genes (34): ACP5, ANAPC16, APLP2, ARF6, ARPC2, ATP6V1G1, CALM1, CAPG, CCDC50, CD69, CD82, CD83, CHCHD10, CIRBP, CLIC1, HIGD2A, KLF2, MT-ND3, PFDN5, PHACTR1, PRKCB, PSMB9, RPL15, RPLP2, RPS4X, RPS8, SARAF, SELL, SERF2, TCF4, TOMM7, TPT1, UBC, UCP2

Column: 41467_2024_53666_MOESM4_ESM.xlsx-Figure_2g-Unnamed_48
Genes (38): ACP5, AHNAK, ANAPC16, ARPC2, C1orf162, CD82, CIRBP, EEF1D, EIF1, EMP3, FTH1, HIGD2A, HLA-DMA, KLF2, PFDN5, PHACTR1, PPP1R14A, RPL15, RPL23A, RPL35, RPL4, RPL41, RPS20, RPS4X, RPS5, RPS8, S100A10, SARAF, SELL, SERF2, SMARCB1, STAG3, TCF4, TPT1, TSC22D3, UBC, VPREB3, ZFAND6

Column: 41467_2024_53666_MOESM4_ESM.xlsx-Figure_2g-Unnamed_49
Genes (38): ACP5, ARF6, ARPC2, ATP6V1G1, CALM1, CCDC50, CD82, CD83, CD99, CHCHD10, CIRBP, FAU, FTH1, HIGD2A, KLF2, LSP1, LY6E, MT-ND2, PFDN5, PHACTR1, PPP1R14A, PSMB9, RPL3, RPL35, RPL4, RPL41, RPS27, RPS4X, RPS5, RPS8, RPS9, S100A10, SARAF, TCF4, TSC22D3, TSPAN13, UBC, ZFAND6

Column: 41467_2024_53666_MOESM4_ESM.xlsx-Figure_2g-Unnamed_50
Genes (38): ACP5, AHNAK, ARPC2, BTF3, CD69, CD79A, CD83, CIRBP, CLEC2D, CLIC1, CUTA, DYNLL1, EIF1, EMP3, FTH1, HIGD2A, HLA-DMA, KLF2, LSP1, NICOL1, PFDN5, PHACTR1, PPP1R14A, REL, RIPOR2, RPL3, RPL35, RPS17, RPS20, RPS27, RPS5, RPS9, S100A10, SARAF, SELL, SMARCB1, UCP2, ZFAND6

Column: 41467_2024_53666_MOESM4_ESM.xlsx-Figure_2g-Unnamed_51
Genes (43): AIM2, ARF6, ARPC2, ATP6V1G1, C1orf162, CALHM6, CCDC50, CD44, CD69, CD82, CD83, CHCHD10, CLIC1, EMP3, FTH1, HIGD2A, KLF2, LSP1, MT-ND3, NPM1, PHACTR1, PNRC1, PPP1R14A, PRKCB, PSMB9, RPL23A, RPL35, RPL4, RPL8, RPS27, RPS28, RPS5, RPS8, SARAF, SELL, SERF2, SMARCB1, SUB1, TCEA1, TCF4, UBE2J1, VPREB3, ZFAND6

Column: 41467_2024_53666_MOESM4_ESM.xlsx-Figure_2g-Unnamed_52
Genes (33): ACP5, AHNAK, ANAPC16, ARPC2, ATP6V1G1, BLK, CCDC50, CD69, CD79A, CD82, CD83, CD99, CIRBP, HIGD2A, KLF2, MT-ND2, PHACTR1, PPP1R14A, PRKCB, RPL15, RPL35, RPL4, RPL41, RPLP1, RPS20, RPS27, RPS4X, RPS5, SERF2, TXNIP, UBC, UBE2J1, UCP2

Column: 41467_2024_53666_MOESM4_ESM.xlsx-Figure_2g-Unnamed_53
Genes (36): ACP5, AHNAK, ANAPC16, ARF6, ATP6V1G1, CALHM6, CD69, CD82, CD83, CIRBP, CLEC2D, CLIC1, EEF1D, EMP3, FTH1, HIGD2A, HLA-A, LDHB, PNRC1, PPP1R14A, PRKCB, PSMB9, RIPOR2, RPL15, RPL3, RPL4, RPS20, RPS28, RPS5, RPS9, SARAF, TCEA1, TCF4, TSC22D3, UBC, UBE2J1

Column: 41467_2024_53666_MOESM4_ESM.xlsx-Figure_2g-Unnamed_54
Genes (38): ACP5, AHNAK, ANAPC16, ARF6, BTF3, CCDC50, CD69, CD82, CD83, CD99, CIRBP, CLIC1, DDAH2, EEF1D, EIF1, EVI2B, HIGD2A, HLA-DMA, LDHB, MT-ND3, PPP1R14A, RIPOR2, RPL15, RPL23A, RPL35, RPL8, RPLP1, RPS9, SELL, SERF2, SUB1, TOMM7, TSC22D3, TXNIP, UBE2J1, UCP2, VOPP1, ZFP36

Column: 41467_2024_53666_MOESM4_ESM.xlsx-Figure_2g-Unnamed_55
Genes (36): ACP5, ANAPC16, ARF6, ATP6V1G1, BTF3, CAPG, CCDC50, CD69, CD82, CD83, CD99, CIRBP, CLIC1, EIF1, HLA-A, KLF2, MT-ND3, PFDN5, PPP1R14A, PTP4A2, RPL12, RPL3, RPL35, RPLP1, RPS5, RPS8, STAG3, TCF4, TPT1, TSC22D3, TXNIP, UBC, UBE2J1, UCP2, UQCRB, VOPP1

Column: 41467_2024_53666_MOESM4_ESM.xlsx-Figure_2g-Unnamed_56
Genes (42): ACP5, AHNAK, ARF6, ARPC2, CALHM6, CCDC50, CD69, CLEC2D, DYNLL1, EEF1D, EIF1, EMP3, EVI2B, HLA-DMA, HLA-DPA1, HLA-E, KLF2, LDHB, MT-ND3, PPP1R14A, PRKCB, RPL15, RPL23A, RPL35, RPL4, RPL8, RPLP2, RPS15A, RPS27, RPS27A, RPS5, RPS7, RPS9, SERF2, STAG3, TAGLN2, TMSB4X, TXNIP, UBC, UBE2J1, UCP2, YWHAZ

Column: 41467_2024_53666_MOESM4_ESM.xlsx-Figure_2g-Unnamed_57
Genes (42): AIM2, ANAPC16, ARF6, ARPC1B, ARPC2, CD69, CD83, CD99, CHCHD10, CIRBP, EEF1D, EIF1, EVI2B, FTH1, HIGD2A, HLA-DPA1, ISG20, KLF2, LY6E, MT-ND3, NPM1, PFDN5, PPP1R14A, PRKCB, PSMB9, RPL12, RPL23A, RPL35, RPS4X, RPS5, RPS8, RPS9, SERF2, TAGLN2, TMSB4X, TOMM7, TSC22D3, TXNIP, UBE2J1, UCP2, VOPP1, ZFAND6

Column: 41467_2024_53666_MOESM4_ESM.xlsx-Figure_2g-Unnamed_58
Genes (36): ACP5, AHNAK, ANAPC16, ARF6, ARPC1B, CAPG, CCDC50, CD69, CD79A, CD99, CLEC2D, DDAH2, EIF1, HLA-DMA, KLF2, LDHB, LSP1, LY6E, PRKCB, PTP4A2, RPL12, RPL23A, RPL35, RPL36A, RPL4, RPS20, STAG3, TAGLN2, TCEA1, TMSB4X, TOMM7, TPT1, TXNIP, UCP2, VPREB3, ZFAND6

Column: 41467_2024_53666_MOESM4_ESM.xlsx-Figure_2g-Unnamed_59
Genes (41): ACP5, AHNAK, ARF6, ATP2B1, ATP6V1G1, BTF3, CALHM6, CCDC50, CD79A, CD83, CHCHD10, CLEC2D, EZR, FAU, HIGD2A, KLF2, LDHB, LSP1, MT-ND3, PFDN5, PNRC1, PPP1R14A, PRKCB, PTP4A2, RIPOR2, RPL12, RPL15, RPL23A, RPL35, RPS4X, RPS5, RPS7, SERF2, SSPN, STAG3, TAGLN2, TCF4, TMSB4X, UBC, UCP2, YWHAZ

Column: 41467_2024_53666_MOESM4_ESM.xlsx-Figure_2g-Unnamed_60
Genes (42): ACP5, AHNAK, ANAPC16, ARPC2, CAPG, CD79A, CD82, CD83, CLIC1, CUTA, EIF1, EVI2B, HLA-DMA, JUN, KLF2, LDHB, LY6E, MT-ND3, PFDN5, PPP1R14A, PRKCB, REL, RPL12, RPL23A, RPL3, RPL35, RPL4, RPLP1, RPS27, RPS27A, RPS5, RPS9, SELL, SERF2, SSPN, STAG3, SUB1, TCF4, TUBB, UBC, UBE2J1, VOPP1

Column: 41467_2024_53666_MOESM4_ESM.xlsx-Figure_2g-Unnamed_61
Genes (36): ACP5, AHNAK, ANAPC16, ARF6, ARPC1B, ARPC2, ATP6V1G1, CCDC50, CD69, CD83, CHCHD10, CLEC2D, EEF1D, EIF1, FAU, HLA-DPA1, JUN, LY6E, MT-ND3, NDUFB1, PPP1R14A, PRKCB, RPL12, RPL23A, RPL3, RPL4, RPS2, RPS20, RPS27, SLC25A3, SSPN, STAG3, TCF4, TXNIP, UBC, UCP2

Column: 41467_2024_53666_MOESM4_ESM.xlsx-Figure_2g-Unnamed_62
Genes (37): AIM2, ATP2B1, ATP6V1G1, CALHM6, CD69, CD79A, CLIC1, DYNLL1, EIF1, EMP3, HLA-DMA, HLA-DPA1, JUN, KLF2, LY6E, LYPLAL1, MT-ND3, PNRC1, PTP4A2, REL, RPL12, RPL23A, RPL4, RPS9, S100A10, SELL, SSPN, STAG3, TCEA1, TMSB4X, TOMM7, TPT1, TXNIP, UBE2J1, UQCRH, VOPP1, ZFAND6

Column: 41467_2024_53666_MOESM4_ESM.xlsx-Figure_2g-Unnamed_63
Genes (38): AHNAK, ARF6, ATP2B1, ATP6V1G1, BTF3, CALHM6, CAPG, CCDC50, CD22, CD79A, CHCHD10, CLEC2D, CLIC1, EIF1, EVI2B, HLA-DPA1, HMGN2, ISG20, JUN, KLF2, LDHB, MT-ND3, NOP53, RIPOR2, RPL11, RPL12, RPL4, RPS27, RPS27A, RPS7, RPS9, SSPN, SUB1, TAGLN2, TPT1, UBC, UBE2J1, VOPP1

Column: 41467_2024_53666_MOESM4_ESM.xlsx-Figure_2g-Unnamed_64
Genes (41): ACP5, AHNAK, ARF6, ATP2B1, ATP6V1G1, BTF3, CAPG, CCDC50, CD22, CD79A, CD99, CLIC1, CUTA, EIF1, EIF3K, HLA-DPA1, ISG20, JUN, KLF2, LDHB, LY6E, MT-ND3, PFDN5, PRKCB, PTP4A2, REL, RNASE6, RPL12, RPL23A, RPL35, RPL35A, RPS27A, RPS5, SUB1, TAGLN2, TCEA1, TMSB4X, TOMM7, UBC, UCP2, VOPP1

Column: 41467_2024_53666_MOESM4_ESM.xlsx-Figure_2g-Unnamed_65
Genes (37): ACP5, AIM2, ARF6, ATP6V1G1, BTF3, CALHM6, CAPG, CD69, CD79A, CD83, CIB1, CIRBP, DYNLL1, EIF1, EMP3, EVI2B, EZR, HLA-DMA, ISG20, MT-ND3, PNRC1, PRKCB, PSMB9, RNASE6, RPL12, RPL35, RPS5, RPS8, STAG3, SUMO1, TAGLN2, TCF4, TOMM7, TXNIP, UBC, UBE2J1, VOPP1

Column: 41467_2024_53666_MOESM4_ESM.xlsx-Figure_2g-Unnamed_66
Genes (36): AHNAK, AIM2, BTF3, CAPG, CD82, CHCHD10, CIB1, CLEC2D, CLIC1, DDAH2, DYNLL1, EEF1B2, EMP3, HLA-DMA, HLA-DPA1, HMGN2, JUN, MT-ND3, NICOL1, PCDH9, RIPOR2, RNASE6, RPL12, RPL4, RPS20, SPIB, SSPN, STAG3, TCEA1, TCF4, TMSB4X, TXNIP, UBC, UBE2J1, UCP2, VOPP1

Column: 41467_2024_53666_MOESM4_ESM.xlsx-Figure_2g-Unnamed_67
Genes (34): AIM2, ARF6, ATP6V1G1, CAPG, CD22, CD79A, CD99, CHCHD10, CIRBP, CLEC2D, HLA-DPA1, HMGB1, ISG20, JUN, KLF2, LDHB, LY6E, PNRC1, PRKCB, PTRHD1, RNASE6, RPL13A, RPS27, RPS7, RPS9, SLC25A3, SSPN, TMSB4X, TOMM7, UBC, UBE2J1, UCP2, VOPP1, YWHAZ

Column: 41467_2024_53666_MOESM4_ESM.xlsx-Figure_2g-Unnamed_68
Genes (34): AHNAK, CAPG, CCDC50, CD22, CD69, CD79A, CD99, CLIC1, DDAH2, DYNLL1, EVI2B, HLA-DMA, HLA-DPA1, JUN, LY6E, NOP53, PCDH9, PLP2, PNRC1, PRKCB, PTP4A2, REL, RPL12, RPL32, RPLP1, RPS8, SSPN, TCF4, TMSB4X, TOMM7, TXNIP, UBE2J1, UCP2, VOPP1

Column: 41467_2024_53666_MOESM4_ESM.xlsx-Figure_2g-Unnamed_69
Genes (35): AHNAK, ARF6, ATP2B1, ATP5F1A, ATP6V1G1, BTF3, CALHM6, CAPG, CD22, CD79A, CD82, CD99, EEF1B2, EVI2B, FAU, HBB, HLA-DMA, HLA-DPA1, IER2, ISG20, NAP1L1, PCDH9, PTRHD1, RIPOR2, RNASE6, RPL23A, RPL4, RPS20, RPS27A, TAGLN2, TCEA1, TCF4, TMSB4X, TOMM7, UBE2J1

Column: 41467_2024_53666_MOESM4_ESM.xlsx-Figure_2g-Unnamed_70
Genes (35): AIM2, AP2S1, ARPC1B, BTF3, CALHM6, CCDC50, CD99, CLEC2D, CLIC1, DDAH2, DYNLL1, HBB, HLA-DMA, HMGN2, JUN, LY6E, NPM1, PCDH9, PTP4A2, PTPN1, RIPOR2, RNASE6, RPL12, RPL13A, RPS2, RPS20, RPS27A, RPS8, SLC25A3, SPIB, SSPN, TMSB4X, TOMM7, TUBB, UBE2I

Column: 41467_2024_53666_MOESM4_ESM.xlsx-Figure_2g-Unnamed_71
Genes (39): AIM2, AP2S1, ARF6, ATP2B1, CALHM6, CD22, CIB1, CLEC2D, CUTA, DDAH2, EMP3, HLA-DMA, HLA-DPA1, ISG20, JUN, LDHB, NIBAN3, PCDH9, PRKCB, PSMB9, REL, RNASE6, RPL12, RPL13A, RPL23A, RPL3, RPS20, RPS27, RPS3, RPS4X, RPS8, SLC25A3, SUB1, SUMO1, TCEA1, TCF4, TOMM7, UBE2J1, VOPP1

Column: 41467_2024_53666_MOESM4_ESM.xlsx-Figure_2g-Unnamed_72
Genes (33): AIM2, ANAPC16, ARPC1B, ATP2B1, BTF3, CCDC50, CD22, CLEC2D, CYBA, DDAH2, DYNLL1, EIF3K, HLA-DOB, HLA-DPA1, HMGN2, ISG20, LDHB, NICOL1, PNRC1, PTP4A2, REL, RHOH, RNASET2, RPL13A, RPS27A, SLC25A3, SPIB, SSPN, SUB1, TCEA1, TCF4, UBC, UQCRH

Column: 41467_2024_53666_MOESM4_ESM.xlsx-Figure_2g-Unnamed_73
Genes (36): AIM2, ARPC1B, ATP2B1, BANK1, BTF3, CALHM6, CAPG, CCDC50, CD22, CD99, CLEC2D, DDAH2, EIF5A, HBB, HLA-DMA, LDHB, PCDH9, PSMB9, PTP4A2, REL, RHOH, RIPOR2, RNASE6, RPL12, RPL23A, RPS9, SOD1, SSPN, STX7, SUMO1, TAGLN2, TCF4, TMSB4X, UBE2I, UBE2J1, VOPP1

Column: 41467_2024_53666_MOESM4_ESM.xlsx-Figure_2g-Unnamed_74
Genes (35): AIM2, ANAPC16, ARPC2, ATP2B1, BTF3, CALM1, CAPG, CD22, CD79A, CYBA, DYNLL1, EMP3, HIGD2A, HMGN2, ISG20, JUN, LIMD2, MARCKS, MYL12A, NIBAN3, PCDH9, PRKCB, PTMA, PTP4A2, RHOH, RIPOR2, RPL12, RPL23A, RPL4, SLC25A3, SUMO1, TAGLN2, TOMM7, UCP2, VOPP1

Column: 41467_2024_53666_MOESM4_ESM.xlsx-Figure_2g-Unnamed_75
Genes (34): AHNAK, AIM2, ARPC2, ATP2B1, BLK, BTF3, CCDC50, CHCHD10, CLIC1, HLA-DMA, ISG20, JUN, NIBAN3, NOP53, PCDH9, PSMB9, PTP4A2, RHOH, RIPOR2, RNASE6, RPL3, RPS12, RPS3, SERF2, SLC25A5, SUMO1, TAGLN2, TCF4, TMSB4X, TPM3, TPT1, TSC22D3, TXNIP, UQCRH

Column: 41467_2024_53666_MOESM4_ESM.xlsx-Figure_2g-Unnamed_76
Genes (31): ARF6, ATP5MC2, BLK, CD99, CLEC2B, HMGN2, ISG20, JUN, LY6E, LYPLAL1, NOP53, NPM1, PCDH9, PNRC1, PPP1R14A, PRKCB, PSMB9, PTP4A2, REL, RPL13A, RPL4, RPLP2, RPS12, RPS27A, RPS3, SPIB, STX7, TAGLN2, TOMM7, UBC, VOPP1

Column: 41467_2024_53666_MOESM4_ESM.xlsx-Figure_2g-Unnamed_77
Genes (35): AIM2, ARF6, ATP2B1, ATP5F1B, BCL7A, CALHM6, CAPG, CCDC50, CD44, CD79A, CD99, CIB1, CLEC2B, CLIC1, CYBA, HIGD2A, HLA-DMA, HLA-E, LYPLAL1, NPM1, PCDH9, PNRC1, PSMB9, PTP4A2, REL, RHOH, RPL13A, RPL32, STX7, SUMO1, TCEA1, TMEM123, UCP2, UQCRB, YWHAZ

Column: 41467_2024_53666_MOESM4_ESM.xlsx-Figure_2g-Unnamed_78
Genes (33): ARPC1B, ARPC2, ATP2B1, BLK, BTF3, CD22, CD99, CYBA, EVI2B, HLA-DPA1, HMGB1, HMGN2, ISG20, JUN, LDHB, NIBAN3, PCDH9, PKM, PNRC1, PSMB9, RHOH, RPL13A, RPL3, RPL36, RPS27A, SSPN, STX7, SUB1, SUMO1, TCEA1, TPM3, UQCRH, VOPP1

Column: 41467_2024_53666_MOESM4_ESM.xlsx-Figure_2g-Unnamed_79
Genes (34): AIM2, BLK, CALHM6, CD22, CD82, CD99, CIB1, CLEC2B, DDAH2, DYNLL1, EMP3, HLA-DMA, HMGN2, IER2, LY6E, NIBAN3, PCDH9, PNRC1, PSMB9, PTP4A2, PYCARD, RHOH, RNASET2, RPL10A, RPL18, RPL23A, RPL3, RPL36, RPS20, RPS27A, SLC25A5, TAGLN2, TXNIP, UBC

Column: 41467_2024_53666_MOESM4_ESM.xlsx-Figure_2g-Unnamed_80
Genes (33): ANKRD12, ATP2B1, ATP5F1A, ATP5F1E, BLK, CALHM6, CD99, CIB1, HLA-DOB, ISG20, JUN, LDHB, LIMD2, LSP1, LY6E, NPM1, PCDH9, PNRC1, PPP1R14A, PSMB9, PYCARD, REL, RHOH, RPL12, RPL18, RPL3, RPL36, RPL41, STX7, SUMO1, TCEA1, TOMM7, UBC

Column: 41467_2024_53666_MOESM4_ESM.xlsx-Figure_2g-Unnamed_81
Genes (33): AIM2, ARF6, ATP5F1A, CALHM6, CHCHD10, CLEC2B, DDAH2, DYNLL1, EIF5A, HMGB1, LDHB, LY6E, MARCKS, NICOL1, NOP53, NPM1, PKM, PNRC1, PTPN1, PYCARD, REL, RNASE6, RNASET2, RPL18, RPL36A, RPS12, RPS27A, SSPN, STX7, SUB1, SUMO1, TCEA1, VOPP1

Column: 41467_2024_53666_MOESM4_ESM.xlsx-Figure_2g-Unnamed_82
Genes (34): ARPC1B, ATP5F1A, BTF3, CAPG, CCDC50, CD22, CHCHD10, CLEC2B, DDAH2, DYNLL1, EVI2B, HLA-DMA, HLA-DOB, HLA-DPA1, HLA-E, HMGB1, HMGN2, LSP1, MARCKS, NOP53, PCDH9, PTP4A2, PTRHD1, PYCARD, RHOH, RIPOR2, RPL4, RPL41, RPLP2, RPS3, SLC25A5, SUB1, SUMO1, TAGLN2

Column: 41467_2024_53666_MOESM4_ESM.xlsx-Figure_2g-Unnamed_83
Genes (34): ARPC1B, ATF4, ATP5F1E, BTF3, CALM1, CAPG, CD44, CD99, CLEC2B, DYNLL1, EEF1B2, EIF3K, HLA-F, HMGB1, HMGN2, LY6E, LYPLAL1, MDM4, NIBAN3, NOP53, NPM1, PPP1R14A, REL, RIPOR2, RPL3, RPL4, RPL41, RPS20, RPS27A, SUMO1, TCEA1, TCF4, TXNIP, VOPP1

Column: 41467_2024_53666_MOESM4_ESM.xlsx-Figure_2g-Unnamed_84
Genes (32): AIM2, ARPC1B, ATP5F1A, CD99, CHCHD10, CIB1, CLEC2B, EZR, HLA-DOB, HLA-E, HMGN2, IER2, LDHB, NOP53, NPM1, PTMA, REL, RHOH, RIPOR2, RPL4, RPS12, RPS27A, SOD1, SPIB, SSPN, SUB1, SUMO1, TAGLN2, TOMM7, UBE2I, UQCRB, VOPP1

Column: 41467_2024_53666_MOESM4_ESM.xlsx-Figure_2g-Unnamed_85
Genes (32): ATP2B1, ATP5F1A, BIN1, BLK, CALHM6, CLEC2B, CUTA, DYNLL1, EVI2B, HBB, HLA-DOB, HMGN2, IER2, ISG20, LDHB, LY6E, MARCKS, MDM4, NAP1L1, NICOL1, NPM1, PNRC1, PRKCB, PSMB9, PTP4A2, RPL18, RPS3, SLC25A5, STK17A, STX7, TAGLN2, TCF4
